Source: Rummagene, which extracts columns of genes from supplementary tables. Genes are given as human symbols even where the study used another organism, and not in the table's order.

Genes (129): ABCC1 ADAM33 ADCY9 ADRB2 ALOX5 ALOX5AP ANXA1 AQP1 ARG1 ARG2 AURKB BMP1 BMP6 C11orf71 CAT CCL11 CCL2 CCL24 CCL5 CD14 CFL1 CFTR CHI3L1 CLCA1 CRCT1 CSF2 CSF2RB CTLA4 CX3CR1 CXCL5 CYFIP2 CYSLTR1 CYSLTR2 DPP10 ECE1 EDN1 EPHA5 ERG ESR1 FBXO43 FLG GALNT10 GFAP GSDMB GSTM1 GSTP1 HAVCR1 HBB HLA-DRB1 HLA-G HMOX1 ICAM2 IGFBP6 IKZF3 IL10 IL13 IL1RAPL1 IL33 IL33R IL4 IL4R INPP4A IRAK3 ITGAV ITGB3 KL KNG1 LCN2 LMNA LRP1B LSP1 LTA LTA4H LTC4S MET MPO MS4A2 MYLK NAT2 NCAM1 NOD1 NOS1 NOS2 NOS3 NPPA NPSR1 ORMDL3 PER1 PHF11 PLA2G4A PLA2G7 PLAU PPBP PPIB PTGDR PYHIN1 RASSF8 RCAN2 RCBTB1 RTP2 RUNX1 RUNX3 SCGB1A1 SELL SELP SENP6 SERPINB3 SETDB2 SLAIN1 SPINK5 SRP9 STAT6 TBX21 TBXA2R TEK TGFB1 TGFBR2 TGFBR3 TLR4 TLR9 TNF TNIP3 TRAP1 TSLP UBC URI1 VCAM1 WDR36 ZPBP2
Column: pone.0142649.s001.docx-0-Gene_Symbol
Caption: genes were selected from published studies that demonstrated a prior, positive association with asthma (**S1 Table**)  List of candidate asthma-associated genes.(DOCX)  Click here for additional data file

Paper: PMC4654486
